Paper: PMC3561121
Source: Rummagene, which extracts columns of genes from supplementary tables. Genes are given as human symbols even where the study used another organism, and not in the table's order.

Column: 1471-2156-13-108.nxml--Unnamed_11
Caption: 38 out of 53 significant markers (10-day intervals and 305-day records) were located in **2**  Haplotype blocks, marker and candidate gene informationCandidate genesCSN1S1KLHL8DGAT1CYP11BSICLEC12AGPAT6NID1
Genes (5): CSN1S1 DGAT1 GPAT4 KLHL8 NID1
